Source: Rummagene, which extracts columns of genes from supplementary tables. Genes are given as human symbols even where the study used another organism, and not in the table's order.

Genes (6): RPS23, RPS24, RPS25, RPS26, RPS27, RPS28
Column: 40265_2023_1971_MOESM2_ESM.pdf-11-Unnamed_0

Paper: PMC10789663
